Source: Rummagene, which extracts columns of genes from supplementary tables. Genes are given as human symbols even where the study used another organism, and not in the table's order.

Genes (1638): CRYM, RAB11FIP3, TMEM106A, MYL9, LAMTOR4, MCAM, C19orf53, ACE2, CCL13, F11, FGFBP2, KLF9, SPDYE6, SBSPON, GLYAT, MS4A6A, UBXN6, APOC1, APOO, SPX, KCNT2, SH3GL2, KITLG, PAPSS1, EPB41L2, PIH1D1, PDK4, CA12, ATP6V0D2, C5AR1, SPDYE8, HBA1, COL6A3, ACSM2A, PNPLA4, S100A8, SLC9A3, RPS6KA6, TMEM259, AGMAT, GPR183, EPDR1, MBNL3, SLCO2A1, MED21, CLEC2D, PEPD, DEPDC7, NEGR1, RGS1, SAMHD1, ADAM15, TMEM98, ALDOB, TRIM6, NDUFC1, PRDX3, DUSP1, ATP6V1F, RCC1L, HSPA1B, LRRC2, EBLN2, BORCS7, COL4A1, ETHE1, MAK, BOK, LANCL1, PMM1, TNFRSF11B, EGR1, HSPA1L, KIAA1191, AHR, FUZ, CLCNKB, ANKRD61, CETP, TOX3, AMOTL1, VEGFC, GADD45G, EMX2, AUH, SPRY4, LRP2, TPSAB1, HSBP1L1, PCDHB10, HBA2, RAB11B, FRY, IYD, BMP5, PRPF6, ANXA1, CHDH, DDC, ACSM2B, DOCK9, TMEM14A, ARRDC4, SLC44A2, RELN, ADI1, TAS2R31, CCNA2, FBLN5, JUNB, PECAM1, CYP3A7, RGN, PC, SERPINA6, ALDH3A2, NRP2, IL17RB, BMAL1, SLC23A1, SLC22A6, PCDH18, MCM6, SLC27A2, AIG1, EZR, ANTXR1, PRSS23, SULT1A1, PAMR1, USP2, GALC, CNDP2, RGS17, AIF1L, LUM, GRAMD1B, COL1A1, EHD3, SMIM24, PLCE1, HADH, CCBE1, CNNM2, PARD6B, MANEA, NPIPB3, SVIP, NBPF11, TMEM109, SLC5A2, TJP1, MRPL50, PEBP1, QPRT, GADD45B, F2RL2, ETFB, TMEM174, FCER1A, AFM, ARHGAP15, SEMA5A, NELL1, GAS6, VPS4A, MTHFS, PCMTD1, GOLIM4, ZCRB1, CFAP68, LGMN, GLYATL1, RUSC2, AS3MT, GJA1, CENATAC, GPR34, SLC5A12, RASL11B, ADAMTS1, TES, BHLHE41, KCTD12, COL8A1, PHACTR4, PTGS2, CD84, WSB1, MGAM, HGD, TNFRSF12A, TMEM167B, CXCL14, FRAT1, AGAP9, ALDH8A1, SFRP4, NAIP, FAM168A, PM20D2, HSD17B2, ADAMTS19, RAET1E, CRYL1, TXNL4A, GOLGA8Q, SORD, SLC13A2, RHOB, KCNJ15, TMEM178A, CRYAB, ACAT1, SAT2, DPP6, ECHS1, ARHGEF26, S100A12, H2AJ, CGNL1, MMAB, FPR3, IGFBP6, CCDC14, GIMAP7, MAN2A2, ACSF2, SLC39A5, CX3CL1, COL12A1, EIF4EBP2, EIF3M, PAH, GPHN, SDHD, ACOT13, TRAM1L1, MRPS12, GNG5B, MSRB3, WASL, MRPL58, DNAL1, KLHL4, LDHB, CYP1B1, PIPOX, ATP5IF1, IL33R, ASB15, CHMP4C, WDR72, PHYHIPL, PRKG1, TMEM38B, ZNF277, ENAH, VCAN, COLEC12, MAP3K1, GOT1, PSMF1, MMP7, MYL3, TAS2R43, SMPDL3A, NPIPB11, ENPP1, HSD17B8, SERPINF2, NUAK2, AOX1, MED11, ZDHHC12, STOX2, SMCO3, ALPL, RNF5, CD44, TRAPPC6A, SLC7A7, GSTA3, PTGES, ADAM10, ECI1, NNMT, RNASE6, C3, WDR49, ABCA8, MS4A4A, NIT2, ITGA8, SYNE3, FBXO21, TGFBR2, DHDH, GGTLC3, PPARGC1A, FLRT3, FOLH1, NECAB1, MTHFD1L, VNN2, H2AC20, ANGPTL1, SLC5A4, ALKBH7, CDH10, QDPR, ITGA11, ANKS1B, SFXN2, ANKRD36B, FABP4, IRX3, ATP6V1B1, GABARAPL1, ZNF804A, PLTP, RNF186, TLR3, DCTPP1, CIAO2B, DNPH1, KLF7, CAT, PRODH2, ISLR, KIRREL1, NLK, STRADB, CXCR1, MRC2, DNAJC6, TPRG1L, RIPOR1, MYOZ1, EMP1, LPCAT2, IL7R, PLG, COX5A, APOE, AIP, NPAS3, RHOJ, SLC25A26, SDHC, SEMA3B, CCL2, ADAM28, MECOM, FOXD2, GJA3, OR2T6, MIB1, TUFM, TAF7, NECAP1, PLAAT4, MPC2, NPHS1, RABAC1, ACTN1, MXRA8, OMD, JUN, NCBP2AS2, PTOV1, NXPH2, ABCC2, TPSB2, PRLR, SDHAF4, CLIP3, EPB41L3, PLA2G15, ACO2, ZSWIM6, PRDX2, CSRNP1, G6PC1, UNG, ITGB5, BAIAP2, FCGR3B, WDR83OS, TAS2R5, MTHFD2, OLFML2A, ANKS4B, LAMC2, EDNRB, ANXA3, NFE2L1, ARHGEF37, VASN, MYH10, MRPS18A, GPR27, AK4, ZMYND12, CUBN, APPBP2, NFIC, LAMP5, PRDM1, TMEM208, SERPINF1, PBLD, DNAJC15, GHITM, ATXN7L3B, ITGA4, SLC51B, ENTPD5, SFRP2, HAVCR1, DACH1, RBPMS2, PLAAT3, TSPAN2, FTCD, DCDC2, SH3BGRL2, NPR1, CA2, CLTRN, EPB41L5, SEMA3D, ITIH2, TNC, MIF, ABHD14B, UBL7, MGAT5, TMED1, ELOB, HES1, MTTP, GOLGA6L4, CRB2, HILPDA, MNDA, ARHGAP24, LPAR6, FILIP1L, LIMA1, CLPP, CACNA1C, UQCR10, CNTN1, MFSD2A, TNFRSF21, CYP39A1, SPAG7, CALB1, XYLT1, MAP4K4, SELENOW, MME, MTCH2, GATD3, MN1, AGAP6, PDZK1, PLN, ASB13, GUCY1A1, NPIPA5, JMJD8, IGFBP1, GIPC2, WFDC2, FGFR4, DGKH, AIF1, GK, GMNC, PAG1, PVALB, SDC4, ALDH9A1, CCNG1, IMP3, NQO2, SLC34A1, PTPRO, ASPN, FAM43A, DDR2, ITGB6, C3AR1, MMP14, FOXC1, SLC17A3, LAMA4, CFH, TM6SF1, SLC25A39, NT5E, IL18, RBKS, ARG2, DCXR, DDN, HDHD3, GSTA5, S100A4, FOS, NID2, STX19, IL17RD, WIPF3, TM7SF2, EMCN, PROK2, NBPF15, NKD1, ALDH1L1, RAB1B, AKR1A1, PDGFRA, CFAP20, SPDYE5, FIS1, EAF2, COL1A2, PCDH17, SUSD2, FBN1, ALDH2, ECI2, SYT11, MMP2, FADS2, SLC13A3, HBB, RBM11, RAB3B, CCDC80, TTC38, NAPSA, TMEM207, SBDS, CLK1, NKTR, SLC17A5, SALL1, FHL2, THBS2, DYNLRB1, PPBP, GOLGA8B, PCK2, CD93, TREM1, CDADC1, SELL, RBP5, RBM25, CDHR5, SLC10A2, ATP6V1D, SLC22A8, PPP1R14A, NINJ1, BHMT2, TACR1, ACY3, C11orf71, MRO, MATN2, NR4A2, IMPA2, RGS5, ABCC9, COL15A1, C6orf47, CRYZ, JCHAIN, PI3, PNMA2, JUND, IL33, KLF2, FZD8, ZFP36L2, TMEM204, RRAGD, MARCKS, PLA2G7, ECM2, AGAP4, PMVK, TRIO, CXCR2, PTPN13, OXER1, TPM1, APRT, HBD, RASSF9, KLK7, PCK1, S100A9, PALS1, TMEM88, CENPQ, ANGPT2, H2BC5, FAXDC2, TALDO1, CEP170, GPR52, MRPS35, TGFBR3, CORO1C, ST6GALNAC2, TNNC1, CDK2AP2, BBS1, VNN1, FCN1, COX6A1, DNAJC12, ERVMER34-1, GALNT1, SH3BGR, CHPT1, GBA3, ACOT1, DDX17, DAO, LRP1, MRPL53, SORT1, MTSS2, BST1, ECH1, MCUR1, EXT1, PLCG2, ICOSLG, PTH1R, BCAT1, CSF3R, PXMP2, ADGRG1, CYP4A22, DOCK11, CRABP1, OR2T11, ENPP6, CYP4A11, JAG1, NEFL, ITGBL1, MXRA5, LTBP1, GSTM3, RBM43, PLAT, MEGF9, SLC7A8, RAMP3, ZNF844, NDUFB10, ABRACL, CA10, GBP4, SHISA2, SMLR1, TCF4, XPNPEP2, RERG, AGT, FOXF1, VTI1B, RHCG, SLC23A3, KCNJ10, ADAMTS5, DHRS4L2, ROBO2, KMO, CISD3, HGF, KL, FAM151A, NKG7, TMED4, SLC45A1, FNDC1, UGT2B28, GMDS, PER1, ADH5, FAM174B, CYP2B6, CASP3, TMEM52B, HADHB, GOLGA6L9, CXCR4, GSTK1, USP46, EPHB2, FUOM, CD24, MSR1, CPXM1, GABARAP, SLC6A19, ACO1, PRAP1, PHB1, ADAMTS6, SLFN11, F3, OGT, LGALS2, ADH1C, MRC1, NEDD4L, ACAA2, DPP4, ADGRE3, MSRA, ID1, UQCRHL, DEFA4, LGALS9, DEFB1, FZD2, MAGI2, HEG1, OMG, FBXO17, DNAAF11, SEC61B, ADAM12, SLC47A1, MMP28, HIGD2A, CPVL, ECM1, KCNJ3, ACSM5, FOLR2, LPCAT3, NPIPB6, CHI3L1, BCL6B, TGFBI, DAZAP2, SCP2, FAM180A, FNBP1L, SPINT2, PDZK1IP1, KLHL42, OLFML2B, GZMH, SH3YL1, GSTM1, SMPD1, ACOX2, CLK4, IFI16, ANKRD36, GOLGA8M, DDTL, CCDC148, KCND3, TTC14, ALDH6A1, EPHA7, TYRO3, CCL23, CCL14, PLAAT2, SIK3, CTSC, FH, SCUBE3, MFGE8, SMIM26, FTL, LRRC4, TGFB2, HIBADH, ACOT2, SDC1, PRUNE1, GSTA1, TM7SF3, HSPB8, NMU, FREM2, UBL5, NDUFS8, FECH, NHERF1, RRAS, TMEM256, HSD11B2, CIITA, CPM, LYPD1, CLDN2, P2RY14, PMP22, ID4, KLRB1, BBOX1, EHHADH, SLC25A27, BLVRA, CMBL, C5orf22, IP6K3, IFI44, TMEM160, PFKFB2, AASS, HPGDS, NDNF, MORN2, FRZB, CMTM8, SPDYE1, RTL8A, NSMCE1, CITED2, A1CF, DISP1, NUPR1, SLC3A2, CTSH, RANGRF, HDHD2, DCAKD, BLOC1S1, CR1L, LENG8, HPGD, POLR2I, ABHD4, PLEKHA5, NAA60, TSPAN7, ACTN4, CR1, GOLGA8A, RHEX, ANG, SLC2A12, SOCS3, NDUFV3, SOWAHC, RARRES2, OR51E1, FUNDC1, ALDH7A1, TMEM244, SLC2A3, GCHFR, CHRDL1, AIFM1, ERRFI1, CPA4, DHRS3, TST, BTG2, PARD3B, SPON1, VPS28, HEYL, TRIM25, SLC16A12, ASMTL, SLC4A7, C7, TSPYL5, ARMH4, PIK3R3, SDHB, DOCK6, SFPQ, EPHX2, DHCR24, RASAL2, SPATA31G1, ENPP3, NPIPA8, LMX1B, FMN2, GZMK, SACS, SYAP1, SKIL, TULP4, MS4A7, RNF212B, OCIAD2, FAM81A, PPP1R18, H3C7, CLEC10A, SLC2A13, CPE, TIMM22, VSIG4, SMN1, CDH6, ANPEP, EEF1AKMT3, HOGA1, MRPS24, CEACAM1, TAS2R13, AADACL4, HINT3, CTH, ATF3, CCDC91, HNRNPU, TSR2, GALM, NQO1, NDUFB5, XAF1, CPPED1, SPDYE2, ESM1, PCOLCE2, MAML2, CTHRC1, CD58, FBP1, AKR7L, ARRDC2, SUCO, H1-4, LIX1, FAP, APLN, SIK1, KLK1, PTN, IL32, YTHDC2, CXCL6, ATP5F1D, TTC32, CCL18, ARGLU1, ANK2, WT1, PNRC1, RNF38, IGF1, MDH2, TMOD2, RNASE2, OAZ1, CLPTM1, PKD2, HNF4A, OSTF1, HOXD10, CKB, KLK6, GPR65, CCL19, CES2, SGK2, CIRBP, HDAC9, AHNAK2, NOX4, PAM16, SPTB, EIF1AX, HIPK2, GLIPR1L2, TMEM200C, ARL2, UGT2B10, CYP24A1, AKR7A3, JHY, SEL1L3, SFRP1, GTF2H5, NR4A1, HMGCL, CYP8B1, SLC7A2, GPR137B, ETNK2, COTL1, UPP2, ABI3BP, B3GALT2, TAGLN, FLNB, BPHL, SNTA1, CDH2, GRK3, HEBP1, GDF15, GPD1, NFASC, PNMA1, SLCO4C1, MAPT, MRLN, VASH1, PPDPF, MUC15, LDOC1, AGXT2, CALML3, SOD1, H2AC19, SPARCL1, SST, CETN2, SOST, LAMC1, PCBD1, CNN2, NPIPB7, ANGPTL3, RNF181, PROM1, UGT2B7, TLR7, SRGAP2, KRTAP2-3, EPHA3, ALS2CL, SRPX2, MT1G, HRH1, CCL21, CLDN8, CNBP, ELP4, CCDC6, MYLIP, SLC22A11, SERINC5, FMO4, IFI44L, SEMA3G, NEFM, AGAP5, OXT, KRT19, TCEAL2, FPR2, TOP2A, NECTIN2, MYLK3, THBD, NBPF8, COX8A, MT1X, BDH2, TIA1, MMUT, MRPL41, C1orf115, IGBP1, DHTKD1, BKGD, SLC6A2, INHBA, SVEP1, APOD, ATP6V1G3, GATM, SRFBP1, ATP13A3, NDUFAB1, ACADM, MT1H, NFATC3, PCMTD2, TGFB3, SMIM10, RPP25L, DAPL1, CLDND2, HIF1A, PEAK1, PPP1R3C, ADH6, NAT8, ADAMTS3, HAUS4, MOXD1, H2AC8, NCKAP1L, FGF9, GRPEL1, FMOD, DKK3, NPIPB5, HLA-DQB1, COASY, ARSL, SLC43A2, DLG2, TMEM266, MARVELD1, SLC16A4, PLA2G12B, PCDHGA10, DHPS, FOSB, FPR1, PDE1A, GRHPR, SLITRK4, EDN1, SYNPO, AQP9, ACMSD, AHCY, TINAG, MACF1, ZER1, FABP5, SLC4A4, SUCLG2, TMT1B, GLIPR1, H1-10, SLC13A1, NFKBIA, NPFF, LNX2, PPP1R14C, CYFIP2, SLC17A1, NDUFB7, PAQR7, SPOCK2, SHISA4, HPD, COL3A1, MCCD1, OSMR, NDUFA11, CBFB, TPMT, KREMEN1, OCEL1, AZGP1, NAP1L2, H2AC6, EMB, SMC5, UPB1, SF3B5, ANXA9, EPHX1, SNX12, GPR18, MUC13, NUPR2, CAPN6, SLITRK2, KCNK5, GFRA1, APOOL, ARMCX3, MRPL12, IRF8, PSMB3, TSHZ1, SLC22A3, VSIG8, LAMA2, RARRES1, CPT2, GSTA4, IGFBP3, SULT1A2, EDNRA, FAM167B, GSS, KYNU, CRAT, SHMT1, DNAJC4, GXYLT2, C1orf21, CERS6, SERPINA5, CCND2, MYG1, CIB1, LOX, NUAK1, PARD6G, SUCLG1, NR4A3, ITPKB, H1-2, COPZ1, MPZL2, PRKAR2B, PIGH, CDH11, TAS2R3, BBS12, TACR3, SLC25A5, ANKRD10, ZC3H7B, ACOT4, SPATA18, PIEZO2, MTARC2, ENC1, CRYAA, PRMT6, HLA-E, L3MBTL3, CYP4F3, MAFB, CSF1R, PLXDC2, FAH, MAN2B2, HAO2, GPX3, IL1B, HSPA1A, FMNL3, CADM3, GOLGA6L10, GLDC, DACT1, ETFA, DLL4, RNF213, CRISPLD2, FGF7, RAB32, TCEAL6, CDA, EXPH5, CRIP1, PRELP, LIN7A, PER3, DMTF1, WWP1, DMGDH, FBXO34, SLC7A9, CLEC3B, ISOC2, WBP2, HDDC2, SLC6A13, MRGPRF, NPIPB15, BST2, OSBPL3, CD163, FMO1, PRDM5, ADAMTS16, KNG1, MIOX, SCGB1D2, UNC5B, SLC12A3, MEST, SHOC1, PLBD1, CPT1A, CD274, PDE5A, CFAP53, CLRN3, MRPS21, APOM, POSTN, KCNN3, SDR42E1, MT1F, HTR2B, MACROD1, PLVAP, RBP4, MAMDC2, CLIC5, TNS2, PAK1, ASAP1, ARHGAP5, ACTA2, SLC36A2, SLC22A12, CLUH, LPL, ARHGAP19, COL14A1, GNB4, UBASH3B, CTDSPL, GCNT7, VDAC3, CDS1, GTF2A2, IQGAP2, ALAD, IDH1, SIAE, NRIP2, FER1L6, PLPPR1, CLEC4E, MAL2, CP, DPYS, GLB1L2, NAPEPLD, MICAL2, BEX3, CMAS, GLIPR2, SYTL2, TUBB2A, SYNPO2, RAB29, RAPGEF5, SLFN5, LRRC7, PNISR, FLT1, KPNA2, TCIM, ZNRF3, MYOF, WNT3, SLC6A6, STX11, MILR1, THSD7A, CDH16, DDIT4L, ACSM3, DOCK10, MRPL16, FKBP4, TAS2R30, INSYN1, ADAMTSL3, BTLA, HNF4G, DCAF11, FUT6, PRDX6, EYA2, UPF1, TM4SF5, PLIN2, PAXBP1, RASD1, MPLKIP, AKR7A2, CDKN1B, NUDT16, TACC2, GIMAP2, HSD17B14, PTGDS, MYOZ2, SLIT3, ERVFRD-1, ASPA, TSLIG3A, DNAJB1, CLDN1, SPDYE3, OGN, TNNI1, ERO1B, BNIP3, KLF15, SLC25A33, CFAP126, MT1HL1, EIF6, GSTA2, MALL, CCL4, LUC7L, HERPUD1, FN1, INSL4, SOX4, FGF1, MS4A4E, NPL, RNF114, EVI2B, TNXB, APOH, COL10A1, SLC25A42, CAV1, KDR, ITPR3, WWC2, ABAT, VPS25, TMT1A, MRPS34, MMGT1, MPEG1, SLC16A9, PALMD, PLK2, SLC26A4, GAS1, CRIM1, FABP1, SMG1, CD1C, H2BC21, PCYOX1, TSPAN33, PAQR5, ADH1B, TIMM13, LYVE1, CRLF3, G0S2, MRPS7, SERPINE1, ABLIM1, PHYH, ASS1, HACD4, NBPF9, GABARAPL2, FOLR1, DCN, LPAR1, DIO1, AEBP1, UQCR11, KGD4, UACA, SIRPA, CCL11, SLC38A1, TMEM245, TMEM130, GCSH, BTBD3, NDUFA7, RORC, TSHZ2, CMTM2, TPPP3, FAM229B, TNNT2, CTXN3, BCAM, CLYBL, PLPP3, ITPRIP, FCGR3A, EGF, DPEP1, ARL4C, TCF21, HAAO, MXD1, MRPL54, NME3, FN3K, UMOD, NR1D2, CPNE8, HECW2, PRR13, VCPKMT, LUC7L3, PLEKHO2, RGS10, SLC37A4, SUGCT, SLC5A10, PSAT1, EMC6, ABCA6, SLC25A20, SPRYD4, CD248, EIF3K, OGDHL, FMO3, CHRM3, NKAPL, RSPH3, RIDA, IVD, SDIM1, H2AC21, CDC14A, VSIR, ARF1, NAMPT, GOLT1A, MLLT11, SKAP1, PTBP3, SLC2A2, BMP7, TXN2, PDK2, HIGD1B, CTSK, CYP27B1, TMEM37, FXYD1, HSPG2, SETBP1, MRPL11, INSR, RGS4, TMEM150C, COQ5, UCHL1, PXDN, PIGK, USH1C, LAMTOR5, MRPL34, ZNF124, LMAN2, AP1M2, DEFA1B, C1QC, CHCHD2, SLC4A1, CPA3, ACADSB, CDH13, CABLES1, ODC1, CYB5A, PRF1, RAMP2, SLC41A1, SERTAD4, DEMA1, RNF152, NCAM1, IL1R2, NUCB1, NDUFV1, METTL1, MRPL43, FAM162A, COL4A2, RETREG1, ANKRD50, FRMD3, TENM2, ITGA5, TTR, SLC12A2, ZDHHC6, SLC7A6, BHMT, FAM20B, LRRC19, PTGR1, PTGS1, MFAP4, AXL, SLC25A10, PDZD11, NEBL, NEXN, NFIL3, SLC25A38, BLVRB, PAIP2B, RIPOR2, DSP, ESD, ALB, ANO1, CPNE4, RGS2, THNSL2, OR2T10, ALDH4A1, HYKK, IDH2, CHP1, FOXQ1, SLC28A1, TREH, HOXA11, CLU, NPIPA3, LRP2BP, FABP3, MAOA, MYCT1, ASPDH, ZFP36, PAPPA2, KHK, USP17L23, ACY1, ENPEP, VCAM1, HTRA1, CTSV
Column: 10142_2026_2045_MOESM2_ESM.xlsx-01_DEG_sig-GeneSymbol

Genes (1608): KL, COPZ1, CHMP4C, VPS28, A1CF, EPHX1, ALB, NUAK2, AFM, SRPX2, IGFBP6, MNDA, AADACL4, THNSL2, TMEM245, ADAM10, MEGF9, ANGPTL1, VCPKMT, AHNAK2, KCNJ10, TCEAL2, NPFF, PCOLCE2, DDN, ATP5IF1, ST6GALNAC2, MRPS35, C6orf47, APLN, NEBL, MT1X, FLNB, NPR1, FUOM, NDUFS8, ASS1, F11, PRAP1, RCC1L, JCHAIN, CCND2, GLB1L2, PLIN2, HGF, APRT, TAF7, KHK, ARG2, ETHE1, SLC23A1, SCGB1D2, CCL2, HOGA1, EIF6, CYP4A11, GNB4, SDHB, COL1A1, SPX, PSAT1, S100A4, RASAL2, CEP170, FIS1, CENATAC, ECH1, TOP2A, ANG, DCAKD, RNF212B, SLC27A2, HOXD10, CCNG1, H2BC21, PAM16, NPIPB7, NNMT, GOLGA8A, RERG, SLC37A4, OMG, RTL8A, MACROD1, ARMH4, ISLR, CEACAM1, SH3BGRL2, FPR3, CCL19, SLC41A1, HERPUD1, DHCR24, NBPF8, AUH, EPHA7, CPE, FPR1, AOX1, TLR7, CCDC148, EZR, TGFBR2, PPP1R18, PCYOX1, IQGAP2, ADI1, TSPYL5, CETN2, SDR42E1, SHOC1, ATP13A3, KLF15, DNAJC15, SORD, SYTL2, PRR13, PTN, H1-10, AEBP1, SMIM26, SLC25A27, FGF1, LPAR6, CITED2, PLEKHA5, UACA, CCL13, CPT1A, ANGPTL3, NECTIN2, GSTA2, CRABP1, ARL4C, NRIP2, IYD, SFRP2, GHITM, SALL1, MT1F, MSRA, SFRP1, KLF9, FOS, EMCN, RBM43, MAPT, BMP5, NEDD4L, ARHGEF26, BEX3, SULT1A1, POSTN, BMAL1, ACOT13, TMEM208, BBOX1, GJA1, PTBP3, ABI3BP, RETREG1, TMEM88, H2AC21, PCDH18, MATN2, ALKBH7, RGS2, NEXN, H2AC6, RIDA, VSIG4, NPIPB11, FN1, EPHA3, NKAPL, HTRA1, COLEC12, NPAS3, VPS4A, ALS2CL, ARSL, PAK1, HNF4G, CRLF3, GUCY1A1, AASS, SLC12A3, TIMM22, TGFBR3, PI3, CHI3L1, APOM, BLOC1S1, TMT1A, GRAMD1B, COASY, TTC38, SLC22A3, SLCO4C1, AIFM1, GLIPR1L2, COL15A1, PHYHIPL, CP, SLC47A1, RHOB, TIMM13, VCAN, C3, ETFA, EPHB2, BAIAP2, PAPSS1, HDAC9, RBP4, MTTP, MED21, KRT19, EGF, NECAB1, DOCK11, NR4A3, PNRC1, NDUFB10, ATF3, WIPF3, USP2, MS4A7, KLF2, ACSF2, TNXB, GPR65, ZDHHC12, LAMA4, TST, CYP4F3, USP17L23, PEAK1, TMEM52B, ALDH4A1, MECOM, STRADB, ETNK2, CPNE4, AHCY, IL18, MS4A6A, NFASC, COL10A1, PSMB3, H2AJ, GPR34, AGAP9, SLC22A12, MS4A4A, COL12A1, CLUH, ANKS1B, DOCK9, SPDYE1, ECHS1, BOK, MRPL41, ARL2, LPCAT3, CHP1, DOCK6, HACD4, CIRBP, AGXT2, BLVRB, SLC13A2, RABAC1, ADAM28, CD58, SMPD1, FRY, NR4A1, DCTPP1, RNF5, MT1G, SLC13A1, TACR1, VSIG8, IFI16, SLFN5, GOLGA6L10, MALL, MMGT1, EGR1, NDUFAB1, HEG1, L3MBTL3, CXCL6, RGN, SLFN11, HOXA11, UGT2B7, G0S2, DNPH1, CYFIP2, SERPINE1, ALDH7A1, PPP1R14C, OR2T6, ADGRE3, MRLN, APOH, SLC5A4, TENM2, PDE5A, MYCT1, ALDH9A1, ANKS4B, CLTRN, MARVELD1, RORC, SLC6A6, RGS1, NAP1L2, FCN1, HECW2, MMP2, XAF1, TSHZ1, FAM162A, PLXDC2, PTPRO, AHR, SYT11, EMC6, SLC22A11, GADD45G, ROBO2, ASB13, TMEM14A, SFXN2, HDHD2, CAT, RPP25L, WDR83OS, WWC2, FTL, PCK1, EHD3, RBM11, COX5A, GOT1, SYAP1, GGTLC3, CNNM2, CFAP126, PAG1, C1orf21, NR4A2, PMM1, ANKRD61, SPRYD4, TSHZ2, GADD45B, EDNRB, TSPAN33, OR51E1, ANXA9, NR1D2, NKTR, PDK4, CDADC1, EMB, EEF1AKMT3, TMEM207, RASD1, ACSM2B, GK, SLC43A2, NOX4, CD44, CXCR4, HILPDA, ITGB5, BNIP3, EHHADH, PDGFRA, TUFM, NEFM, MBNL3, VPS25, ARMCX3, SLITRK2, HGD, ACTN4, NQO2, CDH2, CCNA2, CXCR2, RNF114, SLC5A12, EXPH5, SLC36A2, TES, NIT2, FOLR2, RGS10, C1orf115, GIMAP2, LGALS2, SLC6A13, RAB1B, GAS1, PLAAT3, CXCR1, NRP2, DNAJB1, SUCO, KYNU, DDC, ADH5, KCNJ15, MRPS12, FBXO17, LAMP5, MAN2A2, PPP1R14A, LRRC2, GBP4, NBPF11, JUNB, NCAM1, UGT2B28, HDDC2, TMEM38B, QPRT, ADAMTS6, GZMH, EBLN2, FGF9, SUGCT, CAV1, ANPEP, MRPL11, MAFB, USH1C, WDR49, ANKRD36B, PNMA2, BCAT1, CPA3, DNAJC12, POLR2I, GXYLT2, DACH1, GLYAT, TAS2R31, CX3CL1, ATP6V1F, ARGLU1, NFKBIA, COTL1, ATP5F1D, FADS2, ITGA4, SYNPO, F3, FECH, SKIL, COX6A1, UPF1, OSBPL3, MCCD1, ADH6, KCND3, KCNN3, SIK3, RAMP2, MMP7, PTGES, ACTA2, HSPA1A, SMN1, FOSB, GCSH, OLFML2B, FABP3, RHEX, UGT2B10, HEBP1, SEMA3G, DMGDH, NKD1, SERPINF1, TPMT, MACF1, DEFA4, PNISR, SULT1A2, WNT3, SLC10A2, RNF213, PLCG2, S100A12, ALDH2, SLC25A10, PPP1R3C, NLK, FAM20B, CCL14, TCF21, PVALB, NAA60, IL17RD, DNAAF11, NFE2L1, CR1, STX19, TTC32, MAML2, RNF186, AS3MT, EIF4EBP2, RASSF9, FABP4, ABRACL, SEMA3D, LAMA2, RBPMS2, F2RL2, PCDHB10, FER1L6, PAQR7, CPNE8, ATP6V1B1, MT1H, MGAM, CRYAB, SBDS, ARRDC2, FRZB, NDUFB7, FHL2, PDZD11, ALDH3A2, MSR1, CDHR5, FBLN5, SPTB, GCNT7, WBP2, CALB1, PROK2, PLAAT2, ABCA6, GFRA1, MUC15, CPA4, COL6A3, NDUFV3, TPRG1L, FMOD, MRPL16, RNF38, MPZL2, PSMF1, GSTA1, FABP1, ZNRF3, ANO1, DEFB1, HPGDS, WWP1, KCNK5, CFH, CIAO2B, PC, BHMT2, ZMYND12, ANXA1, CTDSPL, AGAP6, CSF3R, ASAP1, LTBP1, ZNF277, CBFB, CENPQ, PDE1A, GSTA4, CISD3, SLC22A6, CDS1, ARHGEF37, MTHFD2, LIMA1, DLL4, ZNF804A, PRDM5, CR1L, EXT1, CD93, ANXA3, ADAM12, PECAM1, MICAL2, LOX, ABAT, FAM81A, PLA2G12B, GATM, RNF181, RAB29, TMEM200C, OSMR, CD274, CRIM1, TINAG, UNG, RAB3B, NQO1, SOWAHC, ESM1, S100A9, LRRC19, FGF7, MCM6, TMEM167B, TUBB2A, ICOSLG, ANKRD10, CA2, IGFBP1, NUAK1, FREM2, THBD, CETP, EPB41L3, SERINC5, SLC7A6, C5orf22, TSR2, RANGRF, NEFL, CLPP, CHCHD2, LAMC2, PRDX3, EDN1, PHYH, GMDS, EPB41L2, ITGA11, TSPAN2, FNBP1L, TMEM150C, RRAS, IGF1, NFIL3, SMC5, IMPA2, KLK6, RBKS, CFAP68, ACY1, ALDH8A1, ATP6V0D2, SEL1L3, ACADSB, MIF, THBS2, PRMT6, FAM43A, SLC2A3, ACY3, ZFP36, IVD, SF3B5, SLC4A7, SLC2A2, MS4A4E, TM7SF2, CCL21, SLITRK4, SLC26A4, SLC16A4, QDPR, DNAJC4, SDHD, BBS1, SLC28A1, HSPB8, GTF2A2, TACC2, INSR, TNS2, NFIC, AP1M2, PEPD, SPOCK2, LAMTOR5, INSYN1, CDH16, SPDYE2, LUM, MOXD1, ADAMTS16, ADH1B, DISP1, FOLR1, TMEM98, COL8A1, DPP4, DPEP1, PLTP, UQCRHL, CPM, CNDP2, TMEM174, GOLGA8M, RAB32, CDC14A, H1-4, MEST, SACS, CYP8B1, RAMP3, SLC2A13, ODC1, DDTL, FMO1, NUCB1, NFATC3, MILR1, HAUS4, COX8A, BCAM, OR2T10, GALNT1, SAT2, SH3YL1, TMEM37, OCEL1, ERO1B, PLK2, SLC25A20, LRRC7, ACO2, KCNJ3, GPR27, APOC1, EPHX2, ZSWIM6, SUSD2, DLG2, FBXO34, TNNT2, EPB41L5, GOLGA8B, CMTM2, STX11, MT1HL1, KIAA1191, JMJD8, ABHD14B, ACOT2, CMTM8, ADAMTS3, CTSC, SKAP1, H2AC19, AZGP1, HIPK2, PMVK, DHRS4L2, ASPDH, KPNA2, GSTM3, PLEKHO2, NPIPB15, SLC7A9, GBA3, AMOTL1, MSRB3, SLC6A19, ENTPD5, HMGCL, SERPINF2, GMNC, SERPINA6, GLIPR2, CDH6, CERS6, MAL2, PAXBP1, ITPR3, VNN2, PTGR1, TSLIG3A, CTSH, FILIP1L, TM6SF1, SFRP4, TNFRSF11B, PRSS23, IDH1, SPDYE8, H2AC20, TJP1, ASPA, EMX2, AGMAT, FOLH1, MMP14, CDH13, HPGD, IL33, SERPINA5, SPRY4, P2RY14, OGDHL, MTHFD1L, GPR18, HADH, ACOT1, FH, CD84, GCHFR, PLPP3, GIMAP7, AKR7A3, TMEM160, HINT3, RAB11B, TNC, FOXD2, LAMTOR4, UBL5, TMEM204, TRAPPC6A, TAS2R43, CA10, GATD3, ALAD, SRFBP1, OLFML2A, CDKN1B, ALPL, GSTK1, NBPF9, OCIAD2, RBP5, KLK1, CCDC91, ZCRB1, SELL, KLK7, CD24, NPL, MRPS34, CD1C, TMEM109, COL4A2, NBPF15, SLIT3, APOE, DMTF1, TSPAN7, TAGLN, CCDC80, CASP3, FBP1, ETFB, MFSD2A, BHMT, ARHGAP24, CADM3, NPIPA8, FGFR4, SEMA5A, APOD, GSTA5, ITPKB, TAS2R30, SMLR1, SLC34A1, HBA1, PRDM1, RELN, SLC4A1, PPDPF, CES2, TGFB2, MME, RGS5, RGS17, VEGFC, GOLT1A, EDNRA, CNBP, CHDH, TMEM244, MRPL53, NUPR2, SPATA31G1, FAP, SLC2A12, KCNT2, FCER1A, SIK1, FAM168A, BBS12, WDR72, MPEG1, CLU, ASB15, UQCR11, BORCS7, PPBP, ERRFI1, TMEM256, ENPEP, IL1R2, ACMSD, TMT1B, ALDH6A1, ITIH2, BHLHE41, RRAGD, NPIPA3, JHY, CCL23, AKR7A2, GOLIM4, LMX1B, APPBP2, SFPQ, IRF8, FNDC1, ELP4, FABP5, FBXO21, COL1A2, RHOJ, TCF4, KLF7, MRGPRF, SLC16A12, BCL6B, SLC17A1, SLC38A1, CCL11, FMO4, KLHL42, NDUFC1, LPL, SDIM1, ACADM, SLC9A3, KGD4, IL1B, SETBP1, PRODH2, DAO, DNAL1, TMED4, C7, DEMA1, DDX17, NDNF, ZNF844, HIGD2A, ABCA8, GPX3, YTHDC2, SDHC, CYP3A7, MCAM, CYP27B1, ACE2, CLEC4E, FAH, DPYS, MAMDC2, IL32, CLEC10A, TRIO, FRAT1, MRO, GALM, CLIC5, TIA1, LRP2, TACR3, TGFB3, LGMN, ZDHHC6, PAQR5, MYOZ2, TALDO1, CLDND2, SMIM24, PDK2, LIX1, TMOD2, SYNE3, CGNL1, MN1, OR2T11, SMIM10, ACOX2, ADAM15, LDOC1, ENC1, MTCH2, ATP6V1D, RIPOR1, TNNI1, MAP4K4, JUND, ACSM2A, RNF152, SOD1, CA12, C11orf71, FAM151A, DEPDC7, CRB2, PPARGC1A, DHTKD1, NPIPB6, DOCK10, TAS2R13, CCDC14, NPIPB3, SLC22A8, FUT6, GALC, PCDHGA10, MRPS24, GLIPR1, MARCKS, CPPED1, CTHRC1, OAZ1, MGAT5, CCDC6, FUNDC1, PTPN13, PCMTD1, SCUBE3, NID2, ERVFRD-1, HSD17B14, MRPS21, HDHD3, TPSB2, ASMTL, CLEC2D, SPAG7, NMU, ARHGAP19, ECI1, MRPL54, TPPP3, RASL11B, TMED1, PDZK1IP1, USP46, GPD1, CDH10, DCXR, HIF1A, SLC23A3, HSBP1L1, ASPN, LRP1, PDZK1, MLLT11, TMEM130, FOXQ1, NXPH2, AIF1L, TPM1, SRGAP2, PFKFB2, SH3GL2, GABARAPL1, CMBL, IGFBP3, AGAP5, PBLD, NCKAP1L, KITLG, HNF4A, MYH10, MYLIP, PTGDS, EIF3M, TREM1, SLC44A2, RARRES1, MRPL58, HBD, ALDH1L1, ATXN7L3B, BTBD3, RUSC2, LANCL1, ADAMTS1, SNTA1, MXD1, GJA3, GTF2H5, ENPP3, SCP2, MAGI2, SPDYE3, VASH1, TAS2R5, ENPP6, MYG1, FN3K, SLC25A5, GSTA3, TRIM6, SIRPA, GLYATL1, CYP1B1, ACSM5, ANKRD36, LYVE1, CYP2B6, FUZ, GAS6, PTOV1, MFAP4, PRUNE1, SLC7A7, LMAN2, CPXM1, NAMPT, CUBN, PTGS1, LAMC1, FMNL3, TNFRSF21, PHACTR4, MRPS7, FAM229B, PIEZO2, WSB1, HLA-E, HRH1, MORN2, FTCD, CHPT1, TMEM178A, CPVL, ESD, FRMD3, TULP4, BTG2, CDA, CLYBL, MYOZ1, CAPN6, TMEM266, SPON1, HES1, NAT8, HADHB, SLC7A8, SEMA3B, CLK4, MIB1, DCN, TMEM259, DEFA1B, PLN, PRPF6, FGFBP2, ACO1, MCUR1, MMUT, APOOL, FAM180A, GABARAPL2, TTC14, NPIPB5, SELENOW, PLA2G7, PIK3R3, INSL4, SUCLG2, PAMR1, LPCAT2, SMCO3, CRISPLD2, MRPL12, APOO, FBN1, CABLES1, PLCE1, DUSP1, UBASH3B, SLC3A2, CYP39A1, GPHN, SYNPO2, HIBADH, SVIP, FAM174B, MTHFS, DHPS, SDC1, ECM2, H2BC5, TLR3, SIAE, CD163, HSD17B8, HAO2, DKK3, KREMEN1, SORT1, FOXC1, FZD8, SLC25A33, PARD6B, CALML3, FXYD1, GABARAP, ERVMER34-1, BST2, UNC5B, NPHS1, IFI44, HPD, GNG5B, RIPOR2, EIF1AX, TNFRSF12A, CDH11, PER3, WT1, MAOA, TCEAL6, NME3, NELL1, GSS, GOLGA6L4, ALDOB, NDUFA11, NAPEPLD, HSD11B2, SLC7A2, LGALS9, SDHAF4, MANEA, PRF1, UPB1, MTARC2, VSIR, JAG1, UMOD, OXT, RPS6KA6, AGAP4, HAAO, CHRDL1, MYL9, ARF1, ACOT4, HSPA1B, CPT2, CTH, PARD3B, HSD17B2, CRYM, GOLGA8Q, SUCLG1, UCHL1, SLC45A1, PNPLA4, PTGS2, AGT, RAPGEF5, RSPH3, H2AC8, IP6K3, CXCL14, SPDYE6, IDH2, HNRNPU, OSTF1, AIG1, RARRES2, CLPTM1, MMAB, VASN, PRKAR2B, KMO, CKB, CRIP1, MXRA5, CMAS, RGS4, NPIPA5, PIGH, FZD2, LIN7A, ID1, HBA2, SDC4, SLC13A3, LENG8, LYPD1, CCBE1, ADH1C, TYRO3, CSRNP1, PRKG1, TXNL4A, MED11, SHISA2, DPP6, BST1, ITGA8, KCTD12, DHDH, NDUFB5, KDR, NKG7, MRPL34, LNX2, PRELP, SOX4, SMPDL3A, COL3A1, RHCG, SPINT2, MRC1, PRLR, CIB1, HLA-DQB1, MAN2B2, SNX12, IRX3, CLDN8, NEGR1, HSPA1L, CSF1R, DYNLRB1, PIGK, PLPPR1, ACAA2, ZFP36L2, SHMT1, NAPSA, ANK2, SLC25A38, MFGE8, LPAR1, CNTN1, ISOC2, RAB11FIP3, NECAP1, GPR52, DHRS3, WFDC2, SPDYE5, NINJ1, SLC4A4, CFAP53, ADAMTS19, NDUFV1, ITGA5, ACAT1, UBXN6, VCAM1, TPSAB1, SLC25A39, BLVRA, AXL, MYL3, OXER1, TGFBI, C5AR1, CORO1C, S100A8, SLC39A5, MRC2, PKD2, CTSK, PTH1R, HBB, CRYL1, MDH2, HSPG2, FPR2, CFAP20, THSD7A, PMP22, SMG1, SVEP1, ABHD4, CTSV, PCBD1, CLDN1, FMO3, ADAMTSL3, PRDX2, AQP9, C1QC, CYP4A22, SLC5A10, XYLT1, SPATA18, C19orf53, ATP6V1G3, NDUFA7, IGBP1, TOX3, MXRA8, BDH2, PAPPA2, GRHPR, TM7SF3, MAP3K1, SAMHD1, DGKH, PCDH17, EMP1, ADAMTS5, CLEC3B, TXN2, ABCC2, FCGR3A, ABLIM1, RAET1E, GRK3, SST, SERTAD4, HEYL, TAS2R3, ZC3H7B, MMP28, CTXN3, EAF2, HIGD1B, CLIP3, SLC12A2, MRPL43, PALS1, RBM25, PARD6G, PXMP2, ANKRD50, JUN, AK4, TNNC1, ELOB, ARHGAP5, CCL18, AKR7L, TMEM106A, H1-2, IMP3, DAPL1, CDK2AP2, FLT1, NUPR1, ECI2, BMP7, LRP2BP, CRYAA, ACTN1, GRPEL1, GIPC2, TRAM1L1, MPC2, DAZAP2, SH3BGR, AIF1, ITGB6, CRAT, METTL1, BTLA, CRYZ, IL33R, CLCNKB, COQ5, SLC17A3, DCAF11, DNAJC6, ACSM3, NUDT16, LRRC4, PHB1, VTI1B, LUC7L3, CNN2, UBL7, PLA2G15, G6PC1, COL14A1, ZNF124, PLAT, NSMCE1, FAXDC2, ANTXR1, EPDR1, SBSPON, SOST, VDAC3, DDR2, UQCR10, FKBP4, PNMA1, WASL, TREH, SOCS3, PXDN, GDF15, LDHB, LUC7L, BPHL, HYKK, CHRM3, PLAAT4, PLG, KLHL4, BKGD, ARHGAP15, PER1, MRPS18A, CD248, SLC6A2, PLBD1, PLVAP, ENAH, ARRDC4, FAM167B, NCBP2AS2, ABCC9, KNG1, KIRREL1, DDIT4L, SLC5A2, GPR137B, FCGR3B, MRPL50, DCDC2, PALMD, SEC61B, ITPRIP, ECM1, PCK2, PROM1, SLC17A5, ANGPT2, SLC25A42, FLRT3, PM20D2, PEBP1, FMN2, SLC51B, FOXF1, PAIP2B, OGN, GLDC, CYB5A, EYA2, TM4SF5, CIITA, SLC25A26, AIP, PAH, SHISA4, TRIM25, MIOX, NAIP, CACNA1C, ADGRG1, NHERF1, HTR2B, OGT, DACT1, MPLKIP, SLCO2A1, MTSS2, NT5E, SGK2, ID4, PCMTD2, MYOF, COL4A1, TCIM, PIPOX, EIF3K, DIO1, XPNPEP2, STOX2, GOLGA6L9, ZER1, PRDX6, CLK1, AKR1A1, INHBA, MAK, PIH1D1
Column: 10142_2026_2045_MOESM2_ESM.xlsx-01_DEG_sig_padj-GeneSymbol

Genes (229): NFATC1, SPP1, E2F1, PPARA, ELK1, PRKACA, CHRM2, ADRA1D, IL13, PGF, DRD5, TRIM26, RUNX2, HSD3B1, NKX3-1, NCOA1, ADRA2A, NR1I3, SLC6A3, DAP, EGLN1, SLC6A2, IKBKG, CCNB1, TRPM2, IL4, SELE, CDS1, NET1, NR1I2, CETP, PCNA, PSMD3, MMP10, HAS2, CHUK, PRKCB, MMP3, CCND1, MDM2, HSPB1, IL6, CCNA2, ODC1, AHSA1, MCL1, PSME3, SLC6A5, ALPI, RBP2, PTGS2, TRPC7, GSK3B, TDRD7, PPARG, MAPK8, ALG5, FXYD2, DNPEP, CHRM5, DRD2, CITED1, MAPK1, GRIA2, KDR, STAT1, PCOLCE, NAT1, CHEK1, BAX, ATP5F1B, PTGS1, NUF2, ERBB3, DIO1, THBD, GABRA1, OPRM1, CHRM3, IL1B, IL2, CHRM4, CYP1A2, PRSS3, PPARD, NCOA2, HTR3A, MAPK14, CDKN1A, MS4A2, MET, ACAT1, HNF1A, CHEK2, AR, EPHX1, PDX1, ACACA, TEP1, MAP2, AAGAB, TRPV1, EIF3A, ZHX2, AKT1, CHRNA2, IRF1, MT-ND6, FABP1, TYR, SOAT1, BCL2, IFNG, HIF1A, SLPI, GSTM1, BIRC5, BCL2L1, CCND2, NCF1, IKBKB, COL3A1, NR3C2, AHR, MXD3, RUNX1T1, CALCR, CHRM1, PTGES, NPEPPS, CAT, HK2, NFE2L2, CCL2, HNF4A, HMGCR, APOD, RELA, FOSL2, NTRK2, TP53, RXRG, CDK1, ECE1, RASSF1, CYP1A1, ENPEP, AKR1C3, GABRG3, PKIA, LPL, ITGB3, ERBB2, ADRB2, ACHE, SERPINE1, PON1, MT-CO2, IL1A, SLC6A4, E2F2, AKR1C1, ADRA2C, IL10, MT-CO1, NR3C1, AMY2A, GABRE, SLC2A2, COL1A1, SOD1, IGFBP3, MYC, ADRA1B, ADH1C, RAF1, GSTP1, SLC2A4, F3, ADRA2B, CAV1, ICAM1, APC, POR, ESR2, NPM1, GAP43, PTGER3, ADCY2, EEF1E1, LTA4H, CYP3A4, NFKBIA, ADRB1, RASA1, CSTA, EIF6, EDNRA, STAT3, GJA1, FOSL1, RXRA, HTT, CXCL11, GSTM2, TOP2A, DCAF5, CYCS, ADH1A, PRKCA, TOP1, NOX5, PYGM, CLDN4, CYP1B1, NOS2, SLC5A5, DUOX2, RXRB, OPRD1, ADRA1A, ESR1, CTNNB1, EGFR, PGR, RB1, HSF1, CCN1, SCN5A
Column: 10142_2026_2045_MOESM5_ESM.csv--symbol

Paper: PMC13585840
